Paper: PMC8916012
Source: Rummagene, which extracts columns of genes from supplementary tables. Genes are given as human symbols even where the study used another organism, and not in the table's order.

Column: v1.xml-TABLE_2-Causative_Gene_s
Genes (5): ACTA2 LOX MYH11 MYLK PRKG1
